Source: Rummagene, which extracts columns of genes from supplementary tables. Genes are given as human symbols even where the study used another organism, and not in the table's order.

Genes (79): SDHB, NCOR1, G6PC1, BMPR2, PIK3CB, KDR, PLCB3, MAPK9, PIK3CG, GAB1, AXIN2, RPS6KB2, FLT1, FZD1, AXIN1, VCAM1, SRC, ADCY2, PTCH2, PRKACA, HSPA8, PCK2, RB1, VWF, CDK2, ADCY5, CDK4, CHEK2, ABCB1, ITGA1, NFKB1, PRKCH, ATR, PSMD7, CTBP1, ADCY9, ITGA6, XPO1, CTNNB1, CDKN1A, BMPR1B, RXRB, HDAC1, PRKAR1A, PIK3R1, ITGA2, PML, TNFRSF1A, FZD10, EGFR, FZD5, RHEB, RELA, COL4A5, CAMK2A, PLCG2, SOS2, ATF2, RALB, TLN1, APC, PIAS1, RARB, AKT2, TSC2, PRKACB, SHC1, GNAS, AKT3, WNT7B, IL6ST, PLAU, PPARD, PCK1, ROCK2, AR, TGFBR2, BRAF, NRP1
Column: Supplementary_table5._Personal_driver_genes_that_are_significantly_correlated_to_clinical_outcomes_in_ccRCC_patients.xlsx-Sheet1-Gene_Name
Caption: Supplementary_table5._Personal_driver_genes_that_are_significantly_correlated_to_clinical_outcomes_in_ccRCC_patients - Comprehensive Analysis of Driver Genes in Personal Genomes of Clear Cell Renal Cell Carcinoma  Click here for additional data file

Genes (231): COL4A1, MAX, ABCB1, MAPK9, PARP1, RAD51, SOS2, WNT2, LRP1, PIK3R1, PTPN6, COL4A5, NOS2, ABL1, AR, FOXO1, TLR4, ITGB1, SMARCA4, PDGFRA, PSMC6, LAMA2, NR4A1, RALB, PPP3CA, RPS6KA1, PCK1, NF1, HRAS, FZD1, MAPK10, PSMA6, AXIN1, SHC1, ROCK2, ARNT2, ATM, VAV1, SMAD2, FGFR3, PRKACB, EP300, TERT, RARA, BRAF, WNT7B, ADCY9, RXRB, GAB1, RB1, GNAS, PTGS2, TP73, CSF3R, RPS27A, FGFR4, LDLR, IL6ST, TGFBR2, EGF, BRCA2, ELOC, ADCY3, RASA1, SIN3A, PLCB4, ADCY5, XPO1, BMPR1B, PIK3CA, PLCG2, PRKAR1A, CAMK2G, STAT3, PTK2B, RELA, VTN, PIK3CB, RPS6KB2, NCOR1, TRRAP, SOS1, VAV2, COL4A2, FLT3, PTCH1, PSMC1, TLN1, APC, ATF2, PPARG, NRP1, PGR, WNT3A, MAP3K5, MAPK14, KDR, TPR, MAP2K3, RHEB, HGF, SIRT1, HSP90AA1, NGFR, FZD3, HDAC1, PPARD, ITGA3, COL4A6, PRKCH, AKT2, SMO, SMAD4, PRKAG2, PML, ATF1, ITPR3, ITPR2, NOTCH2, PIAS1, CTBP1, CBL, HSPA8, PIK3CG, RXRG, EGFR, BIRC2, SPRY2, PSMD7, JUN, CHEK2, TSC2, ITGB7, WNT8A, ITGA6, KITLG, INHBA, KRAS, CAMK2A, TNFRSF1A, RPTOR, COL4A3, BRCA1, PTCH2, AXIN2, TAB2, PLD1, ITGA2, LAMC3, PLCB3, TGFB2, BMPR2, EGR1, CTNNB1, IL2RB, PRKCQ, ITPR1, AKT3, CDK4, HIF1A, ELK1, CREBBP, VHL, CSK, LEF1, CDK2, KAT2B, CBLB, WNT10A, TCF7, FZD10, MMP2, TP53, SHH, VCAM1, SRC, PLAU, FLT1, TNC, INSR, G6PC1, ADCY1, NOTCH1, FGFR1, FGFR2, PRKACA, FGF6, NFKB1, BIRC3, IRS1, ADCY8, FN1, PRKCD, HSP90AB1, LAMA1, MSH6, MSH2, GNAI2, RARB, ATR, STAT1, MAPK3, ADCY2, MET, ROCK1, VWF, PLA2G4A, JAK2, PRKCB, WNT11, THBS1, MTOR, FYN, ITGA1, PIK3R2, CDH1, GRB2, MLH1, FGF20, CDKN1A, PIK3R5, CAMK2D, PTK2, LEPR, TCF7L2, GATA2, NOTCH4, PTPN11, CCND2, WT1, FZD5
Column: Supplementary_table4._Total_STRING_scores_of_personal_driver_genes_in_ccRCC.xlsx-Sheet1-GENE
Caption: Supplementary_table4._Total_STRING_scores_of_personal_driver_genes_in_ccRCC - Comprehensive Analysis of Driver Genes in Personal Genomes of Clear Cell Renal Cell Carcinoma  Click here for additional data file

Genes (233): FZD10, FLT1, ADCY1, PRKCH, THBS1, COL4A5, WNT11, RALB, INSR, RELA, PPP3CA, IL6ST, IRS1, RPS6KB2, JAK2, ATM, VCAM1, CREBBP, NOS2, TLN1, ITGA1, VTN, CHEK2, EGR1, PRKCB, PARP1, RARB, SPRY2, PCK2, CAMK2D, MAPK10, ITPR2, ARNT2, VWF, WNT2, BMPR2, RB1, MET, WNT7B, CCND2, CTNNB1, FOXO1, PLCG2, CAMK2A, GRB2, SMAD2, ADCY5, MTOR, FN1, STAT3, ELOC, RARA, TP53, PTK2B, APC, ELK1, RXRG, HSPA8, FGFR4, ATF2, LAMA1, NF1, PTPN11, PIK3R5, LEPR, SMO, MAPK9, PCK1, PML, PIK3R1, LAMA2, PTCH1, MAPK3, FGF6, SIRT1, VHL, HSP90AA1, RPTOR, TNC, CBL, ATR, MLH1, FZD3, PGR, GNAS, KRAS, PIK3CB, CSF3R, ADCY9, NOTCH2, WT1, BIRC3, TCF7L2, COL4A1, RXRB, SDHB, AKT2, AXIN2, LRP1, ATF1, CSK, COL4A2, TNFRSF1A, ITGB7, STAT1, EGFR, G6PC1, PIK3R2, NGFR, ADCY2, WNT10A, NOTCH4, SIN3A, EP300, TGFBR2, TLR4, VAV2, PDGFRA, AXIN1, CDK4, MAP3K5, PLCB4, XPO1, FGF20, BMPR1B, SRC, SMARCA4, PRKCQ, WNT3A, PIAS1, ITGA3, KDR, COL4A6, PSMD7, BIRC2, HGF, SHH, ABCB1, RPS6KA1, SOS2, ABL1, GNAI2, ADCY3, PIK3CA, PRKAR1A, TPR, MMP2, ROCK2, CTBP1, PRKAG2, AR, VAV1, NRP1, ADCY8, HIF1A, JUN, LDLR, MSH2, SHC1, TERT, FZD5, TRRAP, NR4A1, SOS1, PSMA6, LEF1, RHEB, NCOR1, PLA2G4A, NOTCH1, HRAS, KITLG, CAMK2G, PSMC1, AKT3, TGFB2, PTPN6, INHBA, ITPR3, PRKACB, HDAC1, PRKACA, FLT3, PLAU, BRCA2, CDH1, FGFR2, ITGB1, MSH6, PIK3CG, PPARD, FYN, NFKB1, PTCH2, CDK2, GAB1, RPS27A, PLCB3, MAX, CDKN1A, HSP90AB1, BRAF, PRKCD, PTGS2, PTK2, TAB2, TP73, RASA1, ITGA2, SMAD4, TSC2, PPARG, FGFR3, FGFR1, LAMC3, PSMC6, ITGA6, BRCA1, ITPR1, MAPK14, EGF, TCF7, KAT2B, MAP2K3, COL4A3, IL2RB, ROCK1, FZD1, RAD51, CBLB, WNT8A, GATA2, PLD1
Column: Supplementary_table1._Personal_driver_genes_in_417_ccRCC_patients_(1).xlsx-Sheet1-geneName
Caption: Supplementary_table1._Personal_driver_genes_in_417_ccRCC_patients_(1) - Comprehensive Analysis of Driver Genes in Personal Genomes of Clear Cell Renal Cell Carcinoma  Click here for additional data file

Genes (16): FGFR3, PIK3CA, AR, PTEN, TP53, KRAS, SRC, HDAC1, BRCA1, NFKB1, BRAF, PIK3R1, EGFR, HRAS, PDGFRA, PIK3R2
Column: Supplementary_table6._Personalized_treatments_in_41_ccRCC_patients.xlsx-Sheet1-finalTarget; Supplementary_table6._Personalized_treatments_in_41_ccRCC_patients.xlsx-Sheet1-directTarget
Caption: Supplementary_table6._Personalized_treatments_in_41_ccRCC_patients - Comprehensive Analysis of Driver Genes in Personal Genomes of Clear Cell Renal Cell Carcinoma  Click here for additional data file

Paper: PMC6413433
